Paper: PMC9450013
Gene lists read by software from the paper's tables and supplementary files (Rummagene). Names were converted to human gene symbols, whatever the organism studied; row order is not kept.

Column: DataSheet_3.xlsx-Supplementary_Table1-Unnamed_24
Caption: Click here for additional data file
Genes (2437): ELAVL2, HAGH, C1orf53, PCSK1N, TMEM25, ZC2HC1A, GNA14, CDK5R1, GJB1, KIF21A, RIMS1, PDE4A, HTT, LRRC4C, ZBTB46, USP11, KLHL4, RND1, SPOCK3, CALB2, TAMALIN, EPN1, BBS7, CALN1, MAPRE2, KLHL35, SP8, CAVIN4, ZCCHC12, KCTD4, CNIH2, COX19, SCRN1, VRK3, KCNK1, CABYR, CCDC85B, SLC1A1, SBF1, NEUROD2, MYO16, YPEL4, ANKRD36, PRRT3, FCHO1, PPP2R1A, PPFIA4, LRRTM1, SYNDIG1, RADIL, BEX5, EID3, NPY5R, PRKG1, RITA1, OTX2, ZNF275, PTK2B, AKAP11, CELF5, MTSS2, REEP6, KLHL23, SYT4, ETNPPL, RSPH14, APBB1, PRKCE, FOXRED2, ZGLP1, OXCT1, AADAT, KIT, C1orf115, ACTR1B, CLCN6, CYP46A1, SPHKAP, GDAP1, FAM131B, CPLX2, MPP3, OSBPL1A, SCN8A, SCN2B, PTPRN2, CAMTA2, PRCD, CNRIP1, KCNJ10, MAST1, RAB11FIP4, PCYT1B, PRKACA, KAT2A, HECW1, ABO, GABRA1, GPR22, SEMA3G, THEMIS, AK5, OLFM1, SLC4A3, RFC5, SLC1A2, AKAIN1, IQSEC2, KDM5C, MADD, P2RY12, ATP6V0E2, LIX1, OLFM2, R3HDM1, C3orf70, BACE1, GRAMD1C, EMC3, PPP2R5B, RPRM, RASGEF1C, BCAS1, CAMK2N2, CLSTN1, SV2A, ZBTB16, IRF2BP1, DCX, AIFM3, ATAT1, DNM3, UNC5A, BSN, GPT2, RFX3, B4GALT6, PARD6A, UCHL1, DBF4B, PABPN1, SH3GL2, EFR3B, PCDH17, PCDHGA3, RPRML, SCG2, GPR85, MAP6D1, DIRAS2, B3GLCT, ARHGAP26, SCAMP5, PCBP3, PRR7, SYNJ1, NKAPL, CHAC1, MAPK11, SOX8, STX1B, TRMU, CACNA2D2, KHDC1, STAMBPL1, ALKBH4, SCAI, RGS11, SLC17A6, SH3BGRL2, LMBRD2, ABCC8, KLHDC9, LRRC20, TLCD1, DPYSL4, TMEM72, EFR3A, CNNM1, NCS1, SPHK2, CYP2E1, SYN1, PLCH2, ARF3, PMP2, CA8, GARIN4, KLHL29, SPATS2, BMPR1B, CBX7, MYO5A, JAKMIP2, LSM11, RRAGD, SDHAF1, DPYSL2, CSTPP1, ATN1, LRP2, PHLPP1, MAPDA, SLC25A14, STH, SLC6A15, MYCBP2, ARHGAP23, CACNA1G, PLEKHB1, AGK, PITPNM1, SELENOI, FBXL16, PAK3, CCKBR, SNCA, EGFL7, LRP1B, CHGA, ANO4, PPM1K, BTBD8, PRKD2, BDH1, EXOC3L2, RANBP3L, JAZF1, DDIT3, CDHR3, NUDT10, STXBP5L, PRKACB, CD99L2, NMNAT2, TOGARAM2, CHRD, ILDR2, ORAI2, DNAJC1, GRM1, HSPA12A, GOT1, APC2, FDX2, GGT7, FOXRED1, SLC32A1, SLC39A12, FLYWCH1, CSRNP2, HAGHL, KIF17, SLC41A3, RFX4, SYCE1, PRKCB, GPR137C, IGSF10, ZNF233, DCLK3, STX17, VIP, VPS13A, LANCL2, MYPOP, CUX2, PI4KA, HTR2A, ZNF331, KCND3, PPP3CB, SNX22, NICN1, ZBTB7B, PVALB, AACS, KBTBD8, RASGRP2, ERBB4, RNF175, CLGN, MDGA2, PAQR9, PARP6, KDM5D, GNAQ, BAIAP2, GAP43, GUCA1A, GFOD2, PEBP4, FAIM2, ANKRD34C, GAL3ST3, TULP4, HCN2, ITPKA, DNAJC11, PNMA2, TMEM63C, SLAIN1, SH3GL3, APBA1, SYNGAP1, PPP1R3E, GRIN2A, FXR2, EML2, MICAL2, MAPK9, BATF3, PDE2A, IDH3A, MINAR1, FAM234B, GLS2, BRMS1L, SNCB, GPM6B, SEC31B, UNC80, ANAPC2, SLC1A3, ACBD4, GPLD1, ENO2, BCL7A, CYS1, NICOL1, TBC1D30, TACR1, NME7, PREPL, DENND6B, BBX, EPDR1, PGCKA1, ACTR3B, MAZ, LRRC4B, DLG4, FAM219A, ZFYVE27, RTN1, RPH3A, NOS1AP, NRXN1, ARMC1, RHPN1, C11orf87, MEF2C, UNC5D, FAM241B, CCDC106, ACO2, CPLX3, PLCXD2, PRKCG, ZCCHC24, NIPAL3, RBFOX3, ANKRD55, PJA2, APOO, OPCML, RNF144A, PEBP1, PTH1R, JPH3, GPR26, CRY2, PIERCE1, RFPL3, AMPH, SPIRE1, BAALC, CELSR3, SIRT3, RXFP1, FNDC9, ACSBG1, ADCY5, CHD7, SST, ZNF292, ISLR2, LHFPL4, SEC14L5, ACSS3, FKBP4, VAMP2, ULK1, DZANK1, VSTM2L, RAB26, ST8SIA3, GALNT16, BMAL1, ANKRD33B, BTNL9, ADGRB2, HPRT1, ARHGEF11, NALF2, NTNG1, KIF1A, NAPB, AKAP5, SORT1, INPP4A, PKNOX2, FBXL18, FGF13, PIANP, KCNIP3, SHANK1, TMEM63A, WASF1, PTGDS, C12orf76, PANK1, CCDC163, AQP4, ALDH1L1, SRRM3, ADAMTS8, PITPNM2, DLC1, NHLH1, SLC45A4, ABCA2, SBK1, TYRP1, DRD1, CDK16, FSTL5, AMT, ZNF335, OLIG1, SELENBP1, AGT, DLGAP1, SRXN1, ATOH7, ANKRD2, GPR62, WSCD2, FAM43A, MRPL41, MAP2K4, SOX5, PLP1, ANK2, DNAJC18, NALCN, NLGN4Y, DCUN1D2, C1orf216, SLC25A48, EXTL1, HSPH1, GPR12, ICAM5, CAMK2A, CXXC5, LMTK2, TMEM38A, GDI1, EGR4, NECAB2, ABCD2, GPR162, GABRB1, CADPS, CCDC184, MZT1, ESRRG, CDH8, RELCH, HID1, GAREM1, NOL4L, RAB15, NACAD, ZNF519, EPB41L3, PDIA2, SPTSSB, CCDC13, SUGP2, OPA1, CACNA2D3, FAXC, RSPH1, FAM184A, RHOF, SPTBN2, ACOT4, STPG1, DGKQ, NKTR, ALDH6A1, CNDP1, TRIM23, ZNF91, ATP6V0D1, IL34, APC, TUSC2, ASIC4, BPIFA3, ADAP1, TRIM62, HABP4, MAP3K9, PGAM1, BEGAIN, TMEM235, INPP5K, VAT1L, DACH2, RASD2, KCNQ3, SH2D3C, TRPM2, CORT, PACSIN1, CNTNAP5, WBP2, GPR88, KCNN1, PEX6, ERMN, LDB2, PPP1R3C, KCTD16, CHKA, HHATL, UPP2, TTBK1, NXPH3, IZUMO4, CNTN6, NGRN, SPOCK1, EXOG, ZNF488, C2orf80, RALB, FAM181B, HIVEP2, DAO, TAFA1, KIF3A, PTH2R, ZNF780B, ASIC2, GFAP, DEGS2, FNDC4, BCR, ENTPD6, SIDT1, KLHL32, DLL3, SLC7A14, PPAT, PTPN20, CNTNAP4, PRR18, BIN1, FADS3, GABBR2, NPTXR, CCDC85C, CFAP46, MEIS3, DSCAM, DTNB, NRXN3, FUT7, CORO6, PLEKHH1, CACNG6, TMEM196, DAB2IP, WNT10B, TYRO3, ZMAT4, NRIP3, TTBK2, SLC35F1, LNX1, TMEM132C, KIAA0408, MAPK12, CRTC1, HYLS1, CAP2, MAL, ERI3, MAPK8IP2, WSB2, L2HGDH, PHLPP2, RABL6, ASPA, RYR3, RBPMS2, ANKRD46, SVOP, SV2B, SPDYE2, LGI4, CKMT2, NTNG2, NECAB1, DLG2, WNK2, CDC42EP2, CELF3, SORCS3, MTMR7, ABLIM2, MT1M, STXBP5, KCNV1, NRGN, TMEM121B, SH3BGR, SHISAL1, ANKIB1, NRXN2, POU6F1, TESPA1, RIIAD1, SLC5A11, GRIPAP1, PDE3A, BRSK2, EPHA5, DEAF1, CENPV, MAP1A, PDE9A, ANK1, ZBTB18, SYN2, GLDC, PPM1E, RBFOX1, FXYD1, FGF12, CXXC4, GABRG1, CA2, ACTN2, ASXL3, PGP, C8orf88, CFAP119, DZIP1, WIPF2, INPP5J, SYNGR3, CDK5, CNTNAP1, FBXO16, CCNF, GJC2, B3GALT2, WDR7, GABRA4, PGAP4, H2BC5, MPP2, NNT, ACSS1, SLC2A8, DENND2A, SH3GLB2, PNMA3, BTBD9, RUSC2, NECAP1, PFKM, NECAB3, SLITRK1, CACNA1B, ATG9A, CABP7, STYK1, GRAMD1B, TSPOAP1, BRI3BP, RGS17, LIPE, CSRNP3, TRIM36, REPS2, ASAH2B, AKAP10, SGIP1, ATP6V0A1, CEP170B, SRRM4, GLT1D1, ST6GALNAC6, SLC25A34, TRO, HTR2C, LRSAM1, SPEF1, SAPCD2, SLC16A8, USP35, KNDC1, POLN, ARHGAP20, UNC79, DNAJC12, AHCYL1, HS3ST5, TAFA2, CST3, GPR155, PPP3CA, RBM24, TUNAR, DPF3, UBE2O, SPTB, UNC119, PRKCZ, NFS1, TAOK2, VWA3A, FRMPD4, TOM1L2, PDP1, ASTN1, ABCB1, LRRC8B, TMEM132B, TCTA, REEP1, PRSS2, PTPRA, SNX27, GRK2, RAB33A, TENM1, SH2D5, GPD1L, BMPER, TRAPPC9, CAPS2, NEUROD6, RAB3A, GRK5, ZIC3, CHN2, ADCY9, RGS12, PRKAR1B, MAPK8IP3, COQ10A, FAM217B, WASF3, GARNL3, RAPGEF3, CYCS, TERT, RHEBL1, GATAD1, FBXL2, WHRN, PLIN5, SLC1A4, FKRP, RUFY3, EIF4G3, SPTAN1, TMEM132A, OR2L13, FAM149A, TLCD4, NPEPL1, IBA57, THSD7A, CDK14, MMD2, INSYN2A, C9orf40, CYLD, U2AF1L4, RGN, PRB3, MGAT4C, ACAP3, ELOVL4, PNPLA3, TMEM74, NR2E1, TMEM192, GABARAPL1, PTPN4, SFXN5, TMEM145, AQP11, TRIM37, CDH9, RUNDC3B, TCERG1L, ZNF385A, IGSF21, ACSL6, ELAVL4, H2AC25, SYT11, SPATA2, PHYHIP, LUZP1, GRIA2, MAEL, DRC11, ENDOG, CYP4F12, POU2F2, ANGPTL4, NDUFS1, ZNF808, SLC4A8, ANKS1B, MTHFR, ASNS, HAPLN4, TPRN, HPCAL4, PTPRN, PCDH19, IGSF11, WDR47, AP2A1, PRDM12, NWD2, LNP1, PNMA8B, OGDH, PRPH2, SNTA1, TBC1D22B, PLA2G5, IDS, TTYH1, C11orf16, ALDH5A1, ELFN2, ADD2, PEX5L, ANKRD13D, KCNS1, ULK2, BRPF3, SECISBP2L, TCP10L, LRRC73, FIZ1, HTR6, TRPM3, NANOS1, LRRC7, COG1, TCAP, PPME1, PCLO, PRDM16, IL33R, KALRN, GOLGA7B, CACNG3, KCNMB4, SLC25A11, SLC30A10, SLC6A8, SULT4A1, CBLN2, HAPLN2, KCNK12, SLC6A17, RPUSD3, TMEM169, VPS53, GIT1, DNAJC27, METTL2B, CMTM4, RFPL2, PPP1R3F, FSD1L, OGDHL, ITIH2, DISP3, BCL2L2, FGD4, ANKRD13B, SLC27A1, CNTN2, FKBP8, SIAH2, RET, DNAJC6, PDZRN4, CLUH, FABP7, SHISA4, MAP2K1, ZNF213, SLC30A3, CTNNA2, EME2, CAMSAP3, MOCS2, LMF1, CABP1, FBXL15, LARGE1, ASPHD1, KCND2, SCN1B, HIF3A, CHST2, RASL10B, DHRS11, GNB5, PALM, TAFA5, PPP1R9B, LRRC39, ZNF536, STXBP6, MGAT5B, PRAP1, EDEM3, CAPN15, DTX4, CAMK1G, USP5, DNM1, MAP3K12, PAQR6, MAPK10, CLIP3, ZNF404, CDO1, P2RX5, IL17RB, RDH12, SHANK2, RIPPLY2, CAMK2N1, HSPA4L, HS6ST3, OSBP2, C16orf46, C2CD2L, SYTL5, TFR2, ATP6V0C, LRTM2, PNMA8A, CHRM3, EPHA4, FREM3, TDRKH, ZNF415, GRIK5, SNAP25, CHCHD10, ACHE, MAP1B, BICDL1, LDHD, DCDC2B, MTF2, TMEM198, RIMBP2, TERF2IP, KCNC4, ARSK, CEP85, DAB1, SIRT2, DZIP3, MKKS, WIPF3, SGSM1, SCNN1A, ERFE, KCNC3, PIP5K1B, DGAT2, NDUFV3, OXR1, MGAT3, KLHDC3, MARK1, EID2B, URB1, ZNF521, CHIC1, MTURN, KSR2, PPARGC1A, CLASP2, HMGCLL1, BTRC, MYRIP, TMEM268, COLGALT2, CACNG8, RGS8, GRIN1, SLC30A4, CDH18, ELMO1, PNMA6A, OPALIN, SLC2A6, TBC1D24, HMGXB3, SLC7A10, DPF1, DOK5, AP3M2, GPRIN1, FAM178B, ATCAY, MATCAP1, TRIM3, DGKE, MESP1, RGR, FXYD7, ADCK1, SLC22A3, ELOVL7, SPMIP6, SERPINI1, L3MBTL2, ADHFE1, IGSF8, PAX6, PITPNC1, CALM1, KLF16, CA1, IGLON5, GRM2, TRIO, FAM228A, DLGAP2, PAK5, LOC730098, GREB1, PDZD7, SCG5, CFAP95, ENPP2, NEURL4, TAC1, TLN2, ETFDH, IQSEC3, ADGRB1, UBXN11, SEC61A2, CHRM1, MOAP1, ZNF138, SERTM1, ABCG4, GPC5, CCDC136, RHPN2, SLC25A23, KLC1, CDKN2D, HSPA12B, FAM171B, SLC68A1, DMPK, ERICH3, ZC3H12B, KCNAB1, GRM3, LYPD8, YPEL1, PSTK, IL1RAPL1, SUCLA2, CDKL2, PPEF1, YWHAH, KSR1, NRN1, TBR1, GABRA5, NACC2, SLC35G2, GFRA2, BEX2, SOHLH1, SRARP, RAP1GAP, PAQR4, THRB, RUNDC3A, EXOC6, TFAP2E, LIN7B, GALNT17, CDH2, MAMLD1, SPRN, SH2B2, ALDH4A1, SLC9A6, PIP4K2A, LRRN3, RAB39B, MYH7B, IMPG1, NEUROD1, PCDHGA4, PCDH9, GABRB3, DIPK1B, DMXL2, BCAR1, DENND5B, SRCIN1, PDE4B, GPR137, P2RX7, ARMH4, SUSD4, CPLANE2, HSD11B1L, ZCCHC18, ZNF365, OLIG2, COL23A1, EFHD1, GCK, CHD4, HCN4, RASGEF1A, GABRD, SESN2, ADRA2C, GSTM3, GPR158, ZIC2, KCNA1, MAPRE3, INPP5F, ZDHHC21, HSD17B14, TMEM130, CADM2, PPP1R16B, GPRASP3, ZNF385B, PLCB4, SLC8A2, SYT13, CPNE4, STOX2, ATP6V1B2, ASIC1, PDCD4, HSD17B6, TTLL7, CALCOCO1, FAM163A, ZNF609, NRIP2, CCZ1B, RANGAP1, NTRK2, MDGA1, ARK2C, KCNG3, CEP97, VSNL1, SLC35F3, GCNA, MCF2, MOBP, PROSER3, KIF5B, DOC2A, L1CAM, TFAP4, PPFIA2, DOK6, TOMM40L, CEND1, NXPH1, ARIH2, RMND5A, LDB3, HBD, MAN2A2, LRRC4, PIK3R3, LYPD6, CRHBP, KPNA5, FASN, LRTOMT, PCYT2, GET1, SLC17A7, ROGDI, KCNQ5, TAGLN3, YPEL3, ZFYVE9, LYRM9, GPHN, FAM174B, CPT1C, RUSC1, DDX54, RGS7BP, APBA2, RIMKLA, MRAP2, HPCA, GRB14, GNG3, EHD1, BEX4, CAMKK1, TMEM178A, DEF8, PRB1, ZNF577, PRR5, NKAIN2, CTIF, SYNPR, EVI5L, CRMP1, RSPO2, GABRA3, CPNE5, COBL, SPIRE2, RTN3, FGF14, MSRA, PPP1R9A, CDS1, RNF182, TTC9B, RMDN3, PLPP7, B3GNT4, RASAL1, MAG, ABHD8, ATPAF1, H2BC21, UPB1, NME5, ARHGAP39, HDAC11, ABI2, NPAS2, INSM2, GAD1, PABIR1, SPACDR, CBX6, SS18L1, KLHL26, STMN2, MYL10, RABGAP1L, RAPGEFL1, ANO8, JPH1, ATXN2L, EML6, HDGFL3, RLBP1, CAMKK2, GALNT18, ATP1B1, HERC1, QDPR, RAB3B, ARNT2, IP6K1, C19orf25, MEGF11, BRINP2, CADPS2, SPTBN4, SAMD14, FAM222A, FBXO44, NCALD, PHACTR1, CBFA2T2, NPY, MIGA2, VWA5B2, MPC1, RIMS3, MYBPC1, ABHD6, MAPT, SNTG1, TPPP, FBXW7, CCDC177, CCSAP, SLC26A8, ADORA1, SLC24A4, NDRG2, SLC7A5, FLT1, ARRB2, TOLLIP, MYORG, TCEAL2, FAM78B, GNAO1, ZNF653, BTBD10, DRP2, NRG1, EPS15L1, FAM171A1, DBNDD1, FICD, TUBA4B, SLC10A4, NSG2, ADCYAP1R1, GAS7, CAMKMT, SPATA32, JAKMIP3, CBLN4, UBALD1, PTCHD1, ARHGAP30, PPP5C, METRN, MEF2D, KIAA1958, LMTK3, VAC14, MAGI2, NPRL3, STOML1, SLC25A19, FSD1, UGT8, AMPD2, PCSK2, SIN3B, ELOVL2, TLCD5, UNC13C, ALDOC, MRPS25, BRINP1, TMEM178B, GRID1, SLC16A6, CAMK1D, PRRG1, ST8SIA5, SLC25A22, MINDY3, DGKG, CADM4, KCNH3, MCTP1, RBM11, MMP24, ARMC9, ARRB1, SSTR1, SOBP, KIF3C, SLC12A2, PDYN, PDK2, STAR, ANKRD9, SLC35F4, PPP1R1B, KCNC1, TMEM132E, SIAE, IDNK, LRP8, NKRF, SLCO4A1, SLC6A11, CDK10, KCNJ4, S100B, CHD5, RHBDL1, C3orf18, SRGAP3, CGREF1, NR2F1, CNTFR, TRABD2A, NABP2, ZNF280B, NSD3, SEMA6B, KLHL25, NLGN2, KCNB2, C16orf89, CECR2, PDE4DIP, CHST1, TMEM53, CFAP263, TMEM8B, GRIN2C, SEMA4G, PHF21B, KIF3B, NSFL1C, BTBD2, POU3F2, DCXR, CTXN1, GPR3, LRRC56, RPP25, IQSEC1, CLDND1, FBLL1, C2CD4C, POU3F3, DOCK4, CARMIL3, CLDN19, VAMP1, PRKCI, SNAPC3, MAP6, BASP1, RFX2, PANX2, GPR135, NTRK3, TAF3, LRRN2, VXN, LINGO2, CFAP73, CACNA1I, CA4, REEP2, FRMD5, ACVR1C, FAM133A, B3GAT1, ZBTB7A, YWHAG, ABCC12, FAM20B, ZNF385D, XRCC2, CBS, SLC16A7, MAGEE2, PLEKHM2, CHCHD6, GNAI1, RGMA, CLEC16A, PAIP2B, TRIM44, ALDH8A1, COPRS, TM7SF2, RTN4R, JAKMIP1, TBKBP1, KLHL1, GPR83, DMWD, RAB6B, R3HDM2, PDE1A, SYNGR1, SULT1A1, CSMD1, ZYG11B, TTC7B, FADS2, DBP, TSPYL2, UROS, PRMT8, LRRTM4, MLC1, LRRC10B, CLSTN3, TARS3, SGTB, SLC2A11, NALF1, RAB11FIP5, MAP9, CAMK1, DTX3, ZIC1, SORCS2, CDIP1, BCAS4, IL12RB2, FAM216A, ABR, TRPC3, NUAK1, ZNF396, TOP6BL, TBC1D17, PPP6R1, ATP13A2, CADM3, DHX36, DMTN, CTNND2, GRIA3, COX7A1, CKB, BCKDHB, FAM81A, KCNK9, TMEM170B, SNX32, KCNF1, PPP1R1A, IP6K3, FBXL19, ABTB1, PTPA, STK32C, CPNE6, SMOC1, PPM1J, AGPAT4, PTPRO, CDR2L, RASGRF2, RNF115, SRGAP2C, RTN4RL1, CHRDL1, CNTN3, RIMS2, GRIA4, KATNB1, ABCB8, GPR19, ENHO, PTMS, ARFGEF3, SATB1, PCNX2, STAU2, ST18, DTX1, NUDCD3, POMGNT2, KIRREL3, NAP1L2, ADGRA1, ZNF493, SLITRK4, PRADC1, FOXP2, PSD, ALS2CL, KIFC2, LHPP, CYFIP2, RSKR, RPS4Y1, CLVS1, ADAM11, HS6ST1, HINT3, HRH3, PCDHAC2, DNAJB14, BSG, SAMD4B, DNAJA4, PCDH10, SYT2, DDX3Y, PALM2AKAP2, UCN, LRFN1, GRIK1, CNTN1, CRHR1, ZFAND2A, LGI2, SLC60A1, CTH, ZFHX2, MANEAL, ZMIZ2, SMIM43, SCAF1, RAB11FIP3, CEP126, GLRB, ITPKB, GDPD1, FNDC5, SYT6, CRH, PICK1, RERGL, TECPR1, SHISA9, CALY, ATP1A2, GRIN2D, LRFN4, FITM2, HPR, NBEA, ZFYVE28, GRIK3, DSCAML1, NPM2, MAP3K10, USP2, TMEM59L, TTR, HOPX, GALNTL5, GPR180, EPHA10, MACIR, TRHDE, PC, ATP2B3, SLC24A2, AGAP4, MYT1L, KIAA0319, ATP2B2, CACNA1D, CAPN10, RGS20, CYRIA, TEX11, ARHGEF17, DCLK2, BRSK1, PRKAA2, PIP5K1C, ENTREP2, TTLL9, NCKIPSD, CARTPT, CELF6, FRS3, TRAPPC14, TMCC2, C1QTNF4, SLC66A2, PIK3C2B, COL11A2, CCDC71, LDLRAD4, USP9Y, ARHGEF25, BEND6, SHANK3, COPS7A, TSPYL4, ANO5, RPS6KA4, CISD1, EMX2, NRSN1, CARMIL2, PKM, CEBPZOS, VPS9D1, LDOC1, ME3, WWC1, ELAPOR2, EIF1AY, STMN4, ADGRL1, CHST10, CIDEC, AGTPBP1, VPS39, PHYHIPL, RIMS4, KCNQ2, BEND4, LSMEM1, SMIM13, CACNB2, GREM2, KIF21B, LZTS3, ATP8A1, SERP2, AHDC1, NPPA, USP20, TMEM260, HIVEP3, DCAF12L2, RFTN2, DGKB, GIGYF1, PIGZ, SPARCL1, CAMK2B, SOX2, ATXN7L3, LASP1NB, KIF1B, NCAN, SNPH, SIK3, SEZ6L2, GBA2, KCTD2, SLC12A5, ASRGL1, KCTD17, FAM110B, CCNO, CNTN5, ANKRD34A, EEF1A2, DGKZ, FLRT1, GABRB2, CCSER2, NAV3, HBB, KLHL3, NEFM, MTFP1, LYNX1, GUK1, PLXNB3, FA2H, PLCXD1, STXBP1, LMTK1, TRIM46, MYT1, GRM5, CDH4, PCSK6, ITGA7, ATP8A2, CAND2, PLPPR2, SEC14L2, EML1, TUBB4A, CCDC181, KCNA2, PNPLA6, MTUS2, RNFT2, ARPP21, SNX25, ITPR1, ERC2, KCNK3, PLXNA2, OCRL, CFL2, HOMER1, CSDC2, SYNDIG1L, CCBE1, LARP6, RELN, PLAAT3, CACNB3, COL5A3, CEP41, MCHR2, CARNS1, PGM2L1, GDA, ZNF444, NCAM2, SPRYD3, RIDA, LONRF2, CBLN1, KCNB1, NOL4, DIPK1A, PPP4R4, RELL2, CSPG5, PDE8B, LUZP2, SRSF12, RALGPS1, KCNH2, NIPA1, ZFR2, MMP17, SPX, EIF5A2, CLDN5, FABP6, C4orf17, AMN1, GOT2, ST3GAL3, USP27X, SNRNP25, CNST, CCNE1, FZD3, VSTM2A, AMER2, PMM1, EPHB1, TXNRD2, PDE10A, GATB, IRAG1, NDRG4, RAP1GDS1, SLC1A6, NAA15, CACNA1C, ATP6V1G2, MAP7D2, PTPRR, CES4A, ARHGEF9, ABCB9, CLYBL, SLC25A41, GPR153, DUSP3, IGH, TTC5, DPP10, NETO2, ADARB1, ARG1, TEF, MTA3, HECTD4, CABLES1, DDX25, GRM8, NDEL1, NAP1L3, ZNF48, MAP1LC3A, SPNS2, RAPGEF5, RCAN2, KIF2A, ANKRD17, GUCY1B1, SV2C, PYGM, RAB11FIP2, TESK1, MYRF, IGDCC3, ZNF358, IGSF9B, KLC2, RTN2, CNTNAP2, FAM131A, LRP3, ABCA3, CREG2, CASQ1, GABRA2, YJEFN3, TIGD3, BMERB1, CDH19, SYT1, GAL3ST1, CX3CL1, SSX2IP, ATP6V1A, AK9, PEA15, PDZD4, UNC13A, KIF5A, PRKAR2B, CSMD3, PNCK, PRKCQ, GPATCH11, ARHGAP33, KLC4, SLC2A13, TMEM74B, NIM1K, PEG3, STAC2, OLFM3, PLPPR1, GSK3A, GDAP1L1, IL17C, S1PR1, ANKRD52, NDUFA5, PCBP4, BRINP3, CACNA1E, PSAT1, FAM131C, CASKIN1, RNF208, CCDC85A, PREX1, GABRG2, MT3, EPHB6, NCEH1, TMEM47, TCEAL3, TMEM14A, DDA1, ZNF804A, SIPA1L1, HCN3, ARX, MCF2L, STK39, FEZ1, CDH10, TAF7L, VPS26B, AMIGO1, FNDC10, NPAS1, MAST3, TUBG2, CDYL2, KCNIP4, MCRIP2, ART3, XKR4, C6orf136, ZNF565, DIRAS1, NEXMIF, ATP13A4, RNF187, SBNO1, BRD3OS, CELF4, PLCH1, TMEM132D, PIP4P2, DDAH1, DLGAP3, GFOD1, GRINA, SLC38A3, SLCO1C1, PLPPR5, SPECC1, CDH24, SLC45A1, GPR146, LINGO1, SNAP91, HES6, SLC25A27, CHN1, FBXL7, C3orf80, NETO1, ARHGDIG, COLQ, DTNA, KCTD13, NCDN, TNPO2, CA11, MIB2, FLRT3, SFTPB, NKAIN3, LMLN, ARL6, RNF157, EPB41L1, CACNB1, PPP2R2B, DNAJB5, ZNF506, DACT3, NGEF, PLEKHA6, BBS5, FHOD3, ZDHHC9, FAM107A, NPTX1, DPP6, CDK5R2, TLL2, DNAAF1, PPFIA3, MLF2, SECISBP2, SULT1A2, TVP23A, RAB3C, CRB1, CCK, RHBDD2, DENND4B, ENTREP1, CSMD2, SLC25A4, SCN1A, CAMK2G, LPCAT4, ALKBH6, TERF2, EPB41L5, FEZF2, ATP1B2, ZDHHC23, ZC3H14, PPP1R12C, NFASC, STRBP, CACNG2, TMEM151A, MTMR9, PDE1C, SPAAR, RAB4B, KCNJ3, SPAG8, TMEM151B, KCNJ9, ATRNL1, TEX2, PGBD5, STRIP2, SOWAHA, NLGN3, EXTL3, RORB, ARC, TTYH2, NXPH2, MADCAM1, MAPKBP1, PLIN4, TSC22D4, PRSS3, ZNF585A, NDRG3, GDPD2, MLLT11, VLDLR, TDRD6, DNAJB2, HTR5A, BTBD3, GUCY1A2, SCG3, DMGDH, GFPT2, KIFAP3, ELK1, RIC8B, ARMC7, CPNE7, RPS6KA5, SLC6A13, PINK1, SEZ6, THRA, SMIM29, TSPAN7, SYT5, SLIT1, TPBGL, ZNF800, CAMKV, NOVA2, LANCL1, ZNF148, INPP5A, SAMD12, NDST3, IPCEF1, CLEC2L, CBX5, ASPHD2, DGKI, CDADC1, UBR3, TMEM121, PSD2, DIP2C, THTPA, TMEM266, GABBR1, KCNIP2, NTSR2, RHOXF1, IGIP, ABTB2, THAP10, RIT2, TAF6, KLHDC8A, PRAF2, HCN1, DGKD, CLIP2, SLC36A4, DLG3, SYNE1, SPOCK2, GNG7, KRT222, DPYSL5, MSANTD1, B4GALT2, PLXNA4, PIN1, SLITRK3, AMER3, LGI1, NEURL1, FUT6, SLC25A25, S100A1, C6orf89, IFFO1, MDH1, NEGR1, PRPF38B, LOC728392, CMIP, KCNJ6, ARHGAP21, TRNP1, KIAA1549L, GRK3, DAGLA, FMNL2, TCF25, ABAT, NEFL, CA10, MAB21L2, MICU3, SCRT1, KAZN, NYAP1, NLK, ESYT3, DNAJC5, GARIN5A, SLC25A44, MFN2, CABLES2, DNAJC22, PLCL2, GPR6, HSF4, INSYN1, GPRASP1, RHO, KIAA0513, PLCL1, LENG8, PLEKHB2, STX1A, KLK6, NNAT, SNCG, DOCK3, RNF112, PIP4K2B, MOG, KHDRBS2, SLC25A18, SHISA7, FRRS1L, EPOP, NT5DC3, TMEFF2, LIN7A, DNAL1, CORO2B, SEMA7A, ZNF540, AFF3, PAK1, LGI3, TUBA4A, DNER, RAP1GAP2, CACNB4, DISP2, PCP4, RGS7, NAT14, FMN2, TNK2, SLC41A1, KMT5C, MAGEE1, DESI1, LSAMP, GDF11, GALNT9, ARHGAP44, RAB11B, ABHD17A, B4GALNT1, BRICD5, PHKG2, EVL, AKAP6, RAB9B, WDR17, RAPGEF4, WDR31, AGAP2, ILRUN, EMC9, DUSP26, KBTBD11, ICA1L, HTR1E, SCN3B, LRRC49, SCN3A, SIAH3, LCN12, GNG2, PPP2R2C, PHACTR3, NPAS3, PRRT2, RHOBTB2, ACOT8, SYT3, PRR12, ONECUT2, CNKSR2, MAGEH1, SLC25A42, SFXN3, AK1, FUT9, ADRB1, LMO3, CCNA1, NKAIN4, ATG16L1, KCNAB2, MRO, ACTL6B, P4HTM, FBXO17, STARD4, LRRTM2, APLP1, ZDHHC22, SLITRK2, PNMA1, ADCY1, HYCC2, ZER1, GRIK2, PEG10, FRMPD3, BNIP3, LRRC3B, NAPA, QTMAN, DDN, GAD2, ITPK1, SMIM17, FAM124A, ADCYAP1, ZNF273, C2orf72, MARK2, POLR2J2, LRFN5, BCAN, EPHX4, NRG3, CAMK4, GLYR1, SYT12, SELENOW, BRWD1, CFAP410, HPCAL1, CLCN4, LOC728743, PURG, HSPB6, ASPNAT, GOLGA2, CPLX1, HRK, SMPD3, SYT17, EPHX1, SLC5A6, SHISA8, ZNF324, CTXN3, RALYL, PTPRT, CLVS2, PTPN5, PPM1H, CDC42BPA, ELAVL3, STUM, RHOU, ENDOV, NAP1L5, SCN2A, CA14, SSTR2, RGS6, KPTN, CPEB1, NRG2, FAM43B, RPS6KL1, AP3B2, ULK3, INA, NKIRAS1, KCTD21, SYP, SLC29A4, RIC3, HOMER2, ATF7IP2, GSTM5, TCEAL7, MYBL1, GLMN, USP46, PTGES2, ANO3, CNNM2, SSBP3, FBRS, KIF6, NRSN2, RYR2, VAMP4, CCDC28B, SYBU, ZNF141, CPEB4, PROX1, SENP5, SLC22A17, CRELD1, NAXD, CDH12, ASB12, KLF15, KYAT1, SHISA6, EZH1, RASL10A, MAP1LC3B, GLUD2, SLC6A1, VGF, CLMN, MPHOSPH8, SEMA4F, GPM6A, CDK20, GNAZ

Column: DataSheet_3.xlsx-Supplementary_Table5-Unnamed_1
Caption: Click here for additional data file
Genes (20): GART, EEF2, COPS5, GAPDH, ATP5PF, HDAC3, HIF1A, APP, FN1, GRB2, ELAVL1, HDAC2, EPRS1, ACTB, GSK3B, FDXR, CTNNB1, BRCA1, EIF4E, GOLPH3

Column: DataSheet_3.xlsx-Supplementary_Table5-Unnamed_4; DataSheet_3.xlsx-Supplementary_Table5-Unnamed_10
Caption: Click here for additional data file
Genes (20): FN1, EIF2S1, BRCA1, CCT2, EPRS1, CTNNB1, ACTB, HDAC2, EEF2, GAPDH, CCT4, CCND1, CREBBP, APP, COPS5, CAT, CCT7, EP300, HIF1A, BECN1

Column: DataSheet_3.xlsx-Supplementary_Table5-Unnamed_7
Caption: Click here for additional data file
Genes (19): GTPBP4, DARS1, BBS10, ALDH18A1, ABCE1, EIF3B, DDX52, DLD, HERC2, BRIX1, AATF, ARPC2, EEF2, FBL, HDAC3, EPRS1, EEF1A1, BCCIP, COX10

Column: DataSheet_3.xlsx-Supplementary_Table5-Unnamed_13
Caption: Click here for additional data file
Genes (20): CCT2, GART, CANX, BRCA1, HDAC2, EP300, ALDH18A1, CAT, GRB2, CALR, CTNNB1, EEF2, ACTB, CREBBP, FN1, GAPDH, APP, EPRS1, COPS5, GOLPH3

Column: DataSheet_3.xlsx-Supplementary_Table5-Unnamed_16
Caption: Click here for additional data file
Genes (20): EP300, APP, EIF2S1, CREBBP, COPS5, CALR, ALDH18A1, GART, ACTB, FN1, EEF2, CCT2, GAPDH, HDAC2, CAT, BRCA1, CTNNB1, EPRS1, GRB2, CANX

Column: DataSheet_3.xlsx-Supplementary_Table5-Unnamed_19
Caption: Click here for additional data file
Genes (19): GLTP, TSLIG3C, CDC26, CIRBP, BLOC1S4, HES4, B4GALT4, GSAP, FIBP, CGRRF1, GIMAP7, REX1BD, ATP6V1G1, EFR3A, GSKIP, ATOSB, CHAMP1, AMZ2, TSLIG2

Column: DataSheet_3.xlsx-Supplementary_Table5-Unnamed_22
Caption: Click here for additional data file
Genes (20): CCT4, EP300, EIF3B, EIF2S1, FBL, ACTB, CCND1, EIF4A3, GAPDH, CCT7, ATM, HDAC2, EEF2, CTNNB1, HIF1A, CCT2, EPRS1, ABCE1, EIF4E, CREBBP

Column: DataSheet_3.xlsx-Supplementary_Table5-Unnamed_25
Caption: Click here for additional data file
Genes (20): EIF3B, EEF2, EPRS1, EP300, HDAC2, HIF1A, EIF2S1, FN1, FBL, CCND1, CCT4, ACTB, DHX15, BRCA1, GAPDH, CAT, EIF4A3, CCT2, CREBBP, CTNNB1

Column: DataSheet_3.xlsx-Supplementary_Table5-Unnamed_28
Caption: Click here for additional data file
Genes (20): GAPDH, CTNNB1, BRCA1, EIF4A3, HIF1A, GART, EEF2, ATM, CAT, DHX15, EIF2S1, EPRS1, CCND1, EP300, FBL, ACTB, CREBBP, HDAC2, CCT2, FN1

Column: DataSheet_3.xlsx-Supplementary_Table5-Unnamed_31
Caption: Click here for additional data file
Genes (20): CNPPD1, CDC26, CCNI, VMA22, DCUN1D4, DCTN3, ATP6V0E1, ATP5F1E, COX7B, ATP5IF1, ATP6V0B, CCNY, DCAF17, DYNC1LI2, ATP6V1G1, ATG4C, ATP6AP2, BICD1, DECR1, APOBEC3C

Column: DataSheet_3.xlsx-Supplementary_Table5-Unnamed_34
Caption: Click here for additional data file
Genes (20): ATP6AP1, ATP5F1D, ATP6V1G1, DMAC2L, ATP5PB, ATP6V1C1, ATP5MC3, ATP5ME, ATP5PD, ATP5F1A, ATP5F1B, ATP5PF, ATP6V0D1, VMA22, ATP5F1C, ATP6AP2, ATP5MC1, ATP5MG, ATP5F1E, ATP5PO

Column: DataSheet_3.xlsx-Supplementary_Table7-Supplementary_Table7_Clinical_information_of_12_ACP_patients_in_our_study
Caption: Click here for additional data file
Genes (8): ACP1, ACP3, ACP5, ID1, ACP2, ACP4, ACP6, ACP7
